Paper: PMC8188185 (part 4 of 4)
Source: Rummagene, which extracts columns of genes from supplementary tables. Genes are given as human symbols even where the study used another organism, and not in the table's order.

Column: ADVS-8-2003897-s001.xlsx-HCC-277_organoid_hg19_multianno-Gene_refGene
Caption: 2A. Patient‐specific clustering was reflected by the unique tumor mutation characteristics of individuals (Table **S1**)  Supplemental Table 1  Click here for additional data file
Genes (135): PTCH2, FOXS1, KCNF1, SPAG17, CCDC102B, PCNX1, OR4D1, SPTA1, POLQ, AZU1, BCL11B, ABI3, HECTD3, RBFOX2, NNAT, DDX53, EIF3B, TJP2, CHN2, NLRP4, NUP155, HTR7, REPS1, HDGF, ASZ1, IGFN1, LDHAL6B, ONECUT3, RNF149, CDH18, TRIM47, LYRM2, CFAP46, DIAPH1, DOCK8, TMEM169, ABLIM3, FGA, CKMT1A, PCNX4, ZNF208, ZNF584, WDFY4, STAB1, TTC23, CBLB, FAT3, COL3A1, SETDB1, PEX3, ZNF831, UGT8, BCKDHB, PRDM16, EIF2AK4, SPHKAP, HMX1, COL1A1, DLGAP1, ESPL1, C7orf25, SIGLEC6, FARP1, PNMA6E, OVCH2, GHR, KCNH6, PHF3, FRMD4B, LTB4R, TAF15, ARSI, ANKRD34C, IL31RA, PAK2, FARS2, RNF135, CDC42EP4, RTF1, TFDP1, TRPS1, PANK4, TP53, ZBTB17, SBK2, APOL2, NCAN, TTC39C, HEBP1, TRAPPC9, PALLD, SPTBN5, ELF4, CACNA1S, EXO1, RAD54L2, TG, LAMTOR5, LOXHD1, GALNT18, ABCA12, TRIML2, TUSC1, SETD3, OR1K1, NDRG4, KDM5D, GDI1, BTG1, IPO8, SLC1A4, GBGT1, NLGN2, HERC2, ERGIC2, PPP2R5C, CCDC144A, PSEN2, OR4C13, WWP1, OBSCN, MEX3D, EPHB2, MAGEL2, PIEZO2, PNMA5, LTF, DNAAF3, LCP2, PRTG, IGFBP7, PTPRD, EYS, CSMD3, SIRPG

Column: ADVS-8-2003897-s001.xlsx-ICC-284_tissue_hg19_multianno-Gene_refGene
Caption: 2A. Patient‐specific clustering was reflected by the unique tumor mutation characteristics of individuals (Table **S1**)  Supplemental Table 1  Click here for additional data file
Genes (83): DDI2, NECAB3, AGRN, DIS3L2, CUL4B, DRGX, CARS2, NASP, MYRIP, CPB2, CDH8, SERPINA9, FAM20C, DOCK3, H4C6, SLC4A1AP, CBLL2, GPATCH11, CX3CL1, LAS1L, ATAD3A, PLXNC1, CFTR, RPL13, TSHZ2, ZNF229, OSBPL5, DUSP28, KMT2B, ARHGAP17, PLS3, FOXD4, TUBB1, SLITRK2, TUT1, FHOD1, SIK2, CFI, LRRK1, RNF123, LILRB1, MLLT10, RASSF5, PRR23B, CLUL1, CYP27A1, GNA12, TG, SLC25A5, CCNL2, LRFN5, TMEM225B, ZDHHC15, LRP2, KATNAL2, KMT2E, RELN, TARP, PON3, CHRD, SNX27, DYM, MTCL1, FBN3, OTOGL, ST18, ZFP36, ISLR2, GOLGA2, PCDHA6, FOXD4L3, GAL3ST3, PCDH17, PAPPA, GPR101, PIP5K1A, XDH, NRXN3, DDI1, ITGB4, SEMA3E, RBMXL3, TCP1

Column: ADVS-8-2003897-s001.xlsx-ICC-284_organoid_hg19_multianno-Gene_refGene
Caption: 2A. Patient‐specific clustering was reflected by the unique tumor mutation characteristics of individuals (Table **S1**)  Supplemental Table 1  Click here for additional data file
Genes (100): PSME3IP1, CHRD, LILRB1, CARS2, SLITRK2, DUSP28, GNA12, DDI1, TUBB1, KMT2E, GPATCH11, NECAB3, GAL3ST3, PML, LRRK1, RELN, CLUL1, XDH, TSHZ2, LAS1L, PON3, FOXD4, PAPPA, FHOD1, SLC4A1AP, ARHGAP17, TG, MYRIP, PLXNC1, OR8B2, MARVELD2, CFI, KATNAL2, CD68, PABPC1, ST18, NASP, TCP1, H4C6, FBN3, ZNF229, OSBPL5, NRXN3, DYM, ITGB5, PSMC4, KMT2B, SIK2, MMP17, DDI2, RASSF5, MLLT10, PIP5K1A, SNX27, ATAD3A, SEMA3E, GPR101, TUT1, DRGX, TIGD7, RBMXL3, TMEM225B, GPS1, DOCK3, OTOGL, CYP27A1, CUL4B, AGRN, ITGB4, ZDHHC15, CX3CL1, MATN1, SERPINA9, STPG2, ZFP36, CFTR, FAM20C, HDAC1, CDH8, KRT18, RNF123, TARP, DPP4, GOLGA2, DIS3L2, TUBB4B, PCDH17, LRP2, CBLL2, SLC25A5, CCNL2, MTCL1, KIF4B, CNTNAP5, CPB2, LRFN5, ISLR2, RPL13, RAB14, LAMA5

Column: ADVS-8-2003897-s001.xlsx-HCC-285_tissue_hg19_multianno-Gene_refGene
Caption: 2A. Patient‐specific clustering was reflected by the unique tumor mutation characteristics of individuals (Table **S1**)  Supplemental Table 1  Click here for additional data file
Genes (69): TTN, NUP205, SH3RF3, CRYBG1, PAQR6, COL10A1, MED12, TRPV3, ACACB, ASNS, HIRA, NKAP, COG2, MST1R, IL22RA2, CFAP61, CPAMD8, UBE2V2, UBE2D3, CD300LG, CSMD1, SMG6, FBLIM1, TP53, KMT2A, THAP12, USP9X, KRT6A, CPLANE1, AGO4, TFDP1, KEAP1, GTF2H1, KCNG1, ZCCHC7, BCO1, TRDN, ZNF831, SYPL2, DCAF4L1, ZFHX2, PKHD1, TRIM9, CACNA1H, AMPD1, ATE1, NCOR1, PPME1, ZMYM4, ARAP3, PLXNB3, GRM5, FLCN, NCOR2, THRB, PEX11B, DCTN1, ANKRD62, SCN5A, FAM194C, SHANK1, EFHC2, OSBPL6, MAGEA6, CEP250, PEX13, PKHD1L1, AGRP, COLGALT2

Column: ADVS-8-2003897-s001.xlsx-HCC-285_organoid_hg19_multianno-Gene_refGene
Caption: 2A. Patient‐specific clustering was reflected by the unique tumor mutation characteristics of individuals (Table **S1**)  Supplemental Table 1  Click here for additional data file
Genes (81): DCTN1, COL1A2, PEX13, ZFHX2, MYC, SH3RF3, CPAMD8, ZCCHC7, PEX11B, ATE1, COL1A1, PAQR6, KRT16, THRB, KMT2A, GPR27, ZMYM4, CACNA1H, MST1R, TMEM26, NUP205, SMG6, CEP250, KRT6A, ACADVL, PAK2, MAGEA6, FAM194C, FLCN, KBTBD11, SFTPC, ACACB, ASNS, TRPV3, PKHD1L1, COL3A1, BCO1, SHANK1, PPME1, CPLANE1, PKHD1, MID1, AGRP, MED12, NKAP, DCAF4L1, EFHC2, UBE2D3, REST, GTF2H1, ITGB5, ANKRD62, KRT18, CD300LG, AGO4, UBE2V2, PLXNB3, KEAP1, FBLIM1, COLGALT2, COL10A1, CFAP61, NCOR2, CRYBG1, USP9X, HIRA, DLL3, SCN5A, TRIM73, IL22RA2, SYPL2, TAS2R19, KCNG1, TP53, TRIM9, FBXO11, NCOR1, OSBPL6, CSMD1, ZNF831, COG2
